Source: Rummagene, which extracts columns of genes from supplementary tables. Genes are given as human symbols even where the study used another organism, and not in the table's order.

Genes (7): IDO1, MVP, PITPNM3, CXCL8, YAP1, PKM, STAT6
Column: cancers-12-03744.nxml--siRNA
Caption: a promising and fascinating therapeutic tool against the breast cancer cell–TME network summarized in **Table 1**  siRNAs impairing the TME in breast cancerCXCL8YAP1IL-11, IL-15VEGF-AVEGFR1,EndoglinVEGF-PIGFSTAT6PD1PKM2IDOPITPNM3MVP

Paper: PMC7763441
